Source: Rummagene, which extracts columns of genes from supplementary tables. Genes are given as human symbols even where the study used another organism, and not in the table's order.

Genes (7): ACADVL CPT2 FOXP3 GFPT1 HADHA HADHB IL10
Column: 10565_2025_10105_MOESM9_ESM.docx-0-Unnamed_0

Paper: PMC12700947
